Paper: PMC10149025
Gene lists read by software from the paper's tables and supplementary files (Rummagene). Names were converted to human gene symbols, whatever the organism studied; row order is not kept.

Column: 13148_2023_1486_MOESM1_ESM.docx-0-Gene_symbol
Caption: (TCGA) database (https://gdc-portal.nci.nih.gov/). Chromatin regulators (CRs) were collected from previous studies [2] (Additional file **1**)  Additional file 1: Table S1. The gene list of chromatin regulators
Genes (865): PRKAB1, MBD4, TBL1XR1, IFIT3, ZBTB16, PRMT7, CDK1, MBD2, ARID1A, SF3B3, MTA2, PHF21B, MTA3, PATZ1, KANSL1, MOCS1, PRKAA1, FBL, MECP2, ZNF516, RCOR2, SETD3, PDP1, PAF1, SAP18, ZCWPW1, CDK3, BACC1, JMJD6, SKP1, CIT, BMAL1, PIWIL4, HIRIP3, CHAF1B, ARID2, ELP4, PHF1, TSPYL1, ACTR5, MBD1, DMAP1, KDM6A, AEBP2, KMT5C, SETBP1, PHF23, SMARCA2, PDS5B, ATRX, CDK5, TAF9B, ATAD2, SMYD2, SATB1, BCORL1, ATAD2B, VDR, SETD4, SP110, JAK2, USP36, CBX1, UNK, CHD6, SUDS3, PADI2, SIRT2, CHMP1B, EZH2, EZH1, NCOA3, PRDM16, ERCC6L, YEATS4, LBR, RNF20, PRKAG1, SMARCC1, HDAC10, SIRT6, SETDB2, KAT8, RBBP5, SETD6, IKZF3, FBXL19, KMT2E, TDRD3, PCGF3, ZMYND11, UBTF, INO80B, CHUK, CUL4B, TET2, DZIP3, BANP, PHF12, AURKC, VEZF1, HDAC5, CBX7, DHX30, PHF14, ZNF532, RIT1, GABRG1, EXOSC9, PRDM11, VPS72, SRSF3, PHF6, UCHL5, PHC3, BRWD1, MBD5, TOX3, ASXL3, RPS6KA3, TRDMT1, PCGF6, PRC1, YWHAB, HSPA1A, ACTL6A, DNAJC1, SAFB, TAF9, SUPT7L, MLLT10, FMR1, PRDM6, ZBTB24, SMC1A, MEN1, ACTR3B, TET1, HDAC9, DDB1, PRMT1, KAT6B, TAF3, TOX2, CXXC1, YWHAZ, HDAC8, HMGB1, SETMAR, INO80E, CHD2, ZHX3, ZFP57, CDK7, NPAS2, L3MBTL4, KAT5, ACTB, MOV10, GFI1B, KANSL2, FBRS, NSD1, ELP6, AHCTF1, PAXIP1, ATXN7, RUVBL2, SRRM2, CDYL, USP7, MBTD1, CDY2A, MYBBP1A, ING2, YY1, SUV39H1, SETDB1, CHD1L, CBX2, ZZZ3, DNTTIP2, RARA, ALKBH1, PRKAG2, PHF21A, ZFAT, MAX, LAS1L, KDM5B, RCC1, PHC1, CDYL2, CHEK1, SND1, YWHAE, DPPA3, MSL1, SIRT5, NEK6, MIS18BP1, SCML2, YEATS2, TDRD1, EYA3, FOXP3, SETD1A, ANP32A, APOBEC3D, UBE2B, GADD45B, CHRAC1, TAF6L, ZNF217, RLIM, PRKDC, UBR5, ING1, TDRD9, PPP4R3C, HDAC4, PRMT6, CDC6, MORF4L1, SS18L2, POGZ, RRP8, MASTL, PRDM8, TFDP1, PRKCA, MAZ, ZMYND8, MBD6, NBN, NCOA4, VRK1, FXR1, CLNS1A, RPS6KA5, SF3B1, RIOX2, ENY2, ATN1, BOD1, MRGBP, TAF6, SIN3B, OGT, RAD51, PHF20L1, ADNP, SPEN, TDRKH, HMGN2, SHPRH, DPY30, HR, LMNB1, PES1, DNMT3B, SAP130, EXOSC5, HDGF, SETD7, CBX8, UBE2D3, CHD3, RTF1, HNF1A, NSD2, HBP1, MAPKAPK3, PRDM10, PHF3, SIN3A, BAZ2A, CTBP1, PAGR1, KDM1A, MORF4L2, HNRNPA1, ING5, L3MBTL2, SFPQ, HDAC2, CTCF, APOBEC3F, TERF2, CHD5, CHD9, SAP30, RNF17, PPP4R2, CBX4, PELP1, APOBEC1, BRPF3, ARID3A, SFMBT2, KDM3B, HMGN3, RSF1, CREBBP, USP15, MDM2, TSSK6, TP53BP1, CTR9, BAHD1, PARG, PCGF1, CUL2, ARID3B, SMYD4, ALKBH3, SIRT1, FOXP2, KAT6A, EPC1, BMI1, TSPYL4, BCOR, HDAC3, GTF3C4, OGA, BABAM1, IDH1, LMNB2, SMARCAL1, EXOSC4, UBR2, HJURP, PRKCB, DNMT3L, BRCA2, TAF12, SENP1, ELP5, BRD3, CIC, ZMYM4, MAP3K7, ATM, MSL3, ELP1, PRDM14, KMT2B, PKM, CLOCK, KDM3A, RAD54L2, PRDM5, TTK, DBF4, BRD7, BPTF, TLE1, PARP2, KDM4A, NAP1L2, SIRT3, ZNF687, MGMT, UBE2D1, ZBTB7C, FTO, CHD1, FOXP1, LMNA, WDR77, TRIM28, KDM7A, KDM5D, NSD3, SP100, ACTR6, RCOR3, FOXO1, PSIP1, NCOA2, TAF7, ZNF541, SETD9, MCRS1, RNF2, NEK9, USP44, ZMYM5, FOXP4, AURKA, SENP3, SMARCA4, SETD1B, BRCA1, BUB1, UBE2H, SLF1, EED, MYO1C, SUPT3H, PPARGC1A, TRRAP, CBX6, IKZF1, EHMT2, BRMS1L, JMJD4, SRCAP, KAT7, KANSL3, MLLT6, SAP25, HLTF, TOP2B, GATAD2B, KAT2A, BRDT, RAG1, CBX3, PRDM7, RING1, SRSF1, EXOSC1, BAG6, TADA2B, MGA, FBRSL1, JADE2, CUL3, KMT2A, UBR7, HIF1AN, TADA1, KMT2C, UBE2T, FXR2, PHF10, TAF1, NAP1L3, BAZ1A, NFYB, GADD45G, KEAP1, PRDM9, KDM2A, PRMT2, SP140, PHF20, DPF1, KAT2B, BANF2, DAXX, HMGA1, TSPY1, SMARCA5, EXOSC8, CDK2, CENPC, EMSY, BRWD3, PRDM4, TYW5, TXN2, SNAI2, CBX5, HMG20B, ABRAXAS1, HELLS, STK31, RIOX1, HCFC1, PCGF2, DNTT, ATXN7L3, CSNK2A1, TADA3, ASXL2, TRIM24, PHF8, RAC3, KMT2D, SMYD5, ING3, PARP4, MEAF6, ACTL6B, CDC73, MECOM, CUL1, MSH6, EXOSC2, PADI4, DTX3L, PARP3, KDM4C, INO80, APEX1, L3MBTL3, BANF1, SS18L1, SAP30L, HP1BP3, MST1, ACTR8, PPM1G, KDM8, INO80D, SETD2, PCNA, SPOP, HCFC2, ANP32B, KDM5C, REST, HAT1, JADE1, RNF40, EXOSC3, CIRSR, SMYD1, HMGN5, ZHX2, SCMH1, RBX1, PRR14, EPC2, HLCS, NAP1L1, SMARCE1, TOX4, DOT1L, DAPK3, PWWP2B, ARID4B, EXOSC6, STK4, USP21, DPF2, ELP3, ARID5A, GADD45A, ZGPAT, SMARCAD1, ASXL1, CHAF1A, ELP2, TAF2, DR1, GLYR1, DIDO1, ATF2, SCML4, HINFP, CTBP2, NPM1, APOBEC3G, UBN1, ASH1L, SFMBT1, TDRD5, PRKAG3, PRDM13, RPS6KA4, MIER2, SMARCA1, UTY, CECR2, TP53, RSAD1, HDAC11, TCF4, APOBEC3B, EYA1, SMARCD1, NCOR2, DND1, ABRAXAS2, PHIP, PPP4C, MBD3, NCOA5, HMG20A, JMJD1C, TFF1, JPT1, EID2, PBK, SP1, PRKCD, BRD8, NASP, TDG, TAF8, TRIM16, DNMT1, SUPT6H, TAF5, POLE3, PRR12, NPM2, GFI1, GATAD1, SIRT4, NCOA6, BRMS1, TEX10, DDX21, TET3, ZRANB3, ASF1A, RUVBL1, RB1, HUWE1, USP49, EHMT1, SMARCC2, REV1, TOP2A, NCOA7, EXOSC7, RYBP, CUL5, NIPBL, KDM2B, PRDM15, MSL2, L3MBTL1, SUV39H2, ASCL1, PPP4R3A, PAK2, ARID4A, APOBEC3H, HMGN4, PRDM12, TOPBP1, GATAD2A, PBRM1, HDAC7, UHRF2, PRMT8, DDX50, BABAM2, ZBTB4, MPHOSPH8, BRD4, NFYC, JDP2, ERCC6, PHF19, KDM5A, RNF168, TLK1, KDM4D, ANP32E, ASH2L, KDM6B, UBE2E1, NAP1L4, ACTR2, DUSP1, TLE2, CRB2, TRIM33, EYA2, PRDM1, UIMC1, KDM4B, ATF7IP, MBIP, PRKAA2, ARID3C, AURKB, USP12, RAG2, TDRD7, CTCFL, HIRA, JMJD8, RAD54L, TTF2, ORC1, GSE1, HDAC1, CHD7, CHD8, MYSM1, SMARCD3, MTF2, BRCC3, NCOR1, APBB1, INO80C, CDY1, SUPT16H, UBE2N, ATR, JARID2, EP300, BCL10, ZMYM1, PRMT3, MDM4, RBBP7, TAF10, KDM4E, HDAC6, TAF1L, PPP4R3B, NAP1L5, USP17L2, BAZ1B, PADI1, PADI3, ZNF711, AIRE, FOXA1, ZMYM3, ARRB1, RMI1, DEK, NOC2L, SIRT7, SYNCRIP, A1CF, WSB2, PHF13, DNMT3A, HMGB3, TSPYL5, SCML1, ARID1B, MIER3, TLE4, PKN1, SATB2, GTF2I, TFPT, USP46, KDM1B, ERCC6L2, PRMT5, ZCWPW2, USP16, PHC2, BRD2, BBX, BRD9, ZMYM2, EID2B, PRPF31, ACTR3, TERF1, TAF4, APOBEC3A, EID1, JADE3, SUZ12, RCOR1, SSRP1, SET, DPF3, TSPYL6, TAF5L, YAF2, NAT10, SMARCB1, IDH2, MIER1, SMARCD2, CHD4, NCOA1, AICDA, ASCL2, MLLT1, DDB2, GTF3C1, LRWD1, CHTOP, ASF1B, EP400, SGF29, ZMYM6, WDR82, RAI1, IGFBP7, HMGN1, BAP1, E2F6, CUL4A, USP11, KMT5A, KMT5B, PRMT9, BRPF1, TADA2A, XRCC1, ING4, TLK2, BARD1, RAD54B, PHF7, BRD1, TRIM27, EYA4, GLYATL1, ZBTB33, ZNF592, TONSL, PCGF5, TNP2, LEO1, UHRF1, WAC, RBBP4, JMJD7, ERBB4, ZHX1, PRDM2, MTA1, RNF8, DBF4B, TSPYL2, PDS5A, PPP2CA, PHF2, CHMP1A, PRKAB2, PARP1, ARID5B, TDRD12, NUCLEOLIN, SMYD3, HASPIN, TNP1, NAA60, TOX, ZNHIT1, RBP1, ORC2, CARM1, APOBEC2, HMGB2, BTAF1, UBE2A, MLLT3, USP22, DNAJC2, BAZ2B, APOBEC3C, ZBTB38, SMCHD1, CDK9, NSL1, PYGO2, AKAP1, CDK17, SETD5, HMGA2, USP3, MDC1, PYGO1, NFRKB, WDR5

Column: 13148_2023_1486_MOESM5_ESM.docx-0-id
Caption: signature, and LUAD samples were classified into high-CRGI group and low-CRGI group (Additional file **5**)  Additional file 5: Table S3. The results of multivariate Cox regression analysis
Genes (6): A1CF, PBK, NPAS2, CTCFL, CBX3, MOCS1
